Paper: PMC10535166
Source: Rummagene, which extracts columns of genes from supplementary tables. Genes are given as human symbols even where the study used another organism, and not in the table's order.

Column: pharmaceuticals-16-01239.nxml--Hub_Genes
Caption: functioning of the network. The degrees of the top targeted genes are represented in **Table 2**  Degrees of hub gene calculated by CytoscapeSTAT3MAPK3SRCEP300VEGFAPIK3CATNFPTPN11ESR1HIF1A
Genes (10): HIF1A, STAT3, PIK3CA, ESR1, MAPK3, PTPN11, VEGFA, TNF, EP300, SRC
